Paper: PMC11225681
Source: Rummagene, which extracts columns of genes from supplementary tables. Genes are given as human symbols even where the study used another organism, and not in the table's order.

Column: BLOODA_ADV-2023-011463-mmc1.pdf-3-FGFR1
Genes (18): TNFRSF13B, SELP, TNFRSF10A, IL6, CEACAM1, KL, AREG, EGFR, ADIPOQ, CXCL9, CD70, EFNB1, IL15RA, EPHB6, CXCR3, WNT2, FZD3, NOTCH4

Column: BLOODA_ADV-2023-011463-mmc1.pdf-3-FGFR1_1
Genes (25): ADIPOQ, EFNB1, KL, FZD3, IL6, IL15RA, IL15, CEACAM1, TNFRSF13B, FGFR4, CD70, CXCL9, SELPLG, CLEC2D, AREG, WNT2, HRH1, EPHB6, EPHA4, CXCR3, NOTCH4, CNR2, TNFRSF10A, SELP, EGFR
